Paper: PMC12364875
Source: Rummagene, which extracts columns of genes from supplementary tables. Genes are given as human symbols even where the study used another organism, and not in the table's order.

Column: Table1.xlsx-SupplementaryTable4-Gene_mRNA
Genes (9): NUMB, CHEK1, RAD51, CDC25A, ATR, MET, TERT, PCNA, MSI2
